Paper: PMC9217944
Gene lists read by software from the paper's tables and supplementary files (Rummagene). Names were converted to human gene symbols, whatever the organism studied; row order is not kept.

Column: 41698_2022_Article_282.nxml--Unnamed_0
Caption: prostate cancer. In a study of 692 men with metastatic prostate cancer, 82 men (**1**)  Germline Mutation frequency in Men with Prostate Cancer and Population ControlsAll Genes: % +veBRCA1BRCA2ATMPALB2CHEK2MLH1MSH2PMS2MSH6HOXB13RAD51D
Genes (11): PMS2, MSH6, CHEK2, BRCA1, BRCA2, PALB2, MLH1, ATM, HOXB13, RAD51D, MSH2
